Paper: PMC12327678
Source: Rummagene, which extracts columns of genes from supplementary tables. Genes are given as human symbols even where the study used another organism, and not in the table's order.

Column: pone.0329731.s004.xlsx-hitlist-GENE
Genes (141): AARD, AATF, ABCA3, ABHD8, ADCY4, AGFG2, ATM, ATOX1, BRF2, BTG1, BUD23, CACNA1S, CCN2, CCT7, CENPB, CENPI, CFAP410, CHCHD5, CIAO3, CLASP1, CLCC1, CLIC3, COL4A1, CPSF2, CPSF3, CXXC5, DCTN2, DHX9, DLGAP3, DNAJB14, E2F3, ECI2, EFCAB10, EFHD2, ELL3, EPPK1, EVA1B, EVC, FAM13C, FAM168A, FBXO46, FGF23, FGL2, FKRP, FOSB, FRZB, FXYD7, GAD2, GALNT17, GOT2, GPR161, GPSM2, HCN4, HCRTR2, HYCC1, IKBKE, IL36A, IMP4, KHDC3L, KIF15, KIF23, KLHDC8A, KPNB1, LAMTOR5, LAS1L, LENG1, LHX4, LIG4, LPIN3, LRCH4, LRPPRC, LRRC61, MDH2, MED9, MEDAG, MND1, MOGAT3, MPO, MTR, MUC5B, MYBPC3, NAV3, NDUFAB1, NELFA, NIPAL2, NR6A1, OR52B2, OR6K2, PANX1, PLA2G15, PLOD3, POLR2L, POU3F2, POU6F1, PPIL4, PRKAR2B, PRKDC, PRMT7, PSMD3, RANBP10, RNF149, RNF8, RPL11, RRP9, RSPH4A, SCAND1, SDK1, SEC14L5, SEC22C, SERPINB13, SH2D3C, SHISAL1, SIGMAR1, SLC25A19, SLC35D2, SLC39A13, SMARCB1, SMURF2, SP8, SPATA33, SRPK2, STIL, STPG4, SUN1, SV2A, SYS1, TH, TMEM150B, TMEM268, TRIP6, TTC34, TUT1, UBAP2L, UNC119, USP29, VAX1, XPO1, XRN2, ZNF281, ZNF662, ZNF772
